Paper: PMC10911177
Gene lists read by software from the paper's tables and supplementary files (Rummagene). Names were converted to human gene symbols, whatever the organism studied; row order is not kept.

Column: joces-137-261081-TableS1.xlsx-Triton-Gene_names
Genes (200): PLEC, SRSF1, ATP5F1B, VPS13A, IGF2BP1, ERH, RPL27, G3BP1, KRT18, FLOT2, PTPMT1, SLC25A1, AGK, RPL31, IGF2BP2, HSPA5, NCAPH, KHSRP, TMEM33, RPS19, RPL23A, RAN, KPNB1, GCN1, PCBP1, PRKDC, RPS15A, HNRNPF, EARS2, SNRPD3, DHX9, CFL1, CCT5, RPL12, TIMM50, RPL24, SLC25A6, RPL7, ACOT9, DSC1, EEF1G, TRAP1, PCNA, RPL4, LSM14A, RPS3A, DNAJA1, YWHAQ, RPS3, HSD17B4, MYH9, TMPO, ATG9A, PRDX4, RBM14, RPS25, RPA1, FLOT1, VDAC2, RPL10A, DNAJA3, GALK1, HSPB1, ARF4, TCP1, VIM, CCT2, U2AF1, GAPDH, SLC25A5, RPS5, RPS17, MTHFD1, RPL11, HK1, PTBP1, SLC25A11, HNRNPK, ARF5, HNRNPA2B1, NUCLEOLIN, PDK3, ENO1, PUF60, MYH10, TPM3, RPS8, SLC25A4, DDX17, TUBB, TUBB4B, TRIM21, CAPZA1, FARSA, NPM1, ACTB, ACTG1, DDX5, TUFM, PGAM5, MCM7, EWSR1, RPL22, PHB2, CSE1L, TUBA1C, RPS29, DNAJB11, EEF2, MB21D2, PARP1, JUP, HSPA9, HNRNPU, COXFA4, RPS24, RPSA, PPP2R1A, SRSF3, HSD17B12, UTS2, RPL8, SSBP1, ABCD3, HSPA8, MYO1D, ATP6V1B2, G3BP2, STOML2, RPS28, PCMT1, SF3B3, TPM4, RPS14, EMD, RPS20, ALDH18A1, RPS16, RPL27A, ILF3, SLC25A13, FXR1, AP2B1, CCT3, RPS23, PRDX1, KPNA4, ACTBL2, PHGDH, IGF2BP3, PHB1, DSP, HSP90AA1, CCT4, DNAJC19, SLFN11, HSP90AB1, DDX41, TUBB6, MYL6, DDB1, NTPCR, YWHAZ, ATP5F1C, RPS9, HSPD1, NDUFS1, RPS11, CLTC, RPL13, CDK1, ATAD3A, AP2A1, RPL23, UMPS, RACK1, LDHA, SLC25A3, MYH14, PKM, DHX15, PABPC4, HNRNPM, RPL38, FLNA, HSP90B1, RPL3, ATP5F1A, RPS13, SFPQ, ELAVL1, SERPINH1, ATXN2L, DHCR7, RPS18, SUCLA2, NONO, RPS7, UBAP1L, RPS4X

Column: joces-137-261081-TableS1.xlsx-LMNG-Gene_names
Genes (377): COPG2, CD81, PSMB2, HSPA5, RPS4X, PHB2, ABCD3, MB21D2, SLC25A6, NUCLEOLIN, ILF3, ABHD16A, SUCLA2, OAT, LRRC59, CCT3, RPA1, RPS3A, PARP1, RPL23, NDUFA10, ZBTB25, PPP2R1A, XPO1, FEN1, RFC5, HSPA8, HNRNPA2B1, PHGDH, KPNA3, TMOD3, PHB1, IDH3B, ARCN1, RPL7, USO1, HSP90B1, NUP50, PRKDC, TUBB8, HSD17B12, KPNA4, FARSA, SLC25A5, PCNA, RPL18A, HSPA9, PSMD2, CAPZB, FLNC, LRPPRC, PDHB, LAMTOR1, ATP6V1E1, PTPN13, MYH10, GALK1, CKAP4, DHCR7, COPA, PNPLA6, ATP2A2, KPNA2, EMD, RTRAF, LSM14A, SNRPD3, CAND2, JUP, RPL17, ATP6V1B2, AGPAT2, MYH14, ATXN10, DIS3, ENO1, RPL4, RPS14, MTHFD1, RPS7, TTI1, RANGAP1, MCM5, RBM14, PYCR2, RPL11, TUBA1C, DDB1, RPS19, MYO1B, ATG9A, DNAJB11, MYBBP1A, ACSL1, RPL31, RPSA, SLC25A17, TARBP1, DDX56, SCRIB, ALDH1B1, KRT6B, RPS16, RPS23, NCAPH, ATG2A, PLEC, TMEM33, NDUFS2, SRP14, SLC27A4, RPL23A, PABPC4, TUBB4A, TIMM17A, XRCC6, OTOA, PKP3, EEF2, PRDX4, SRPRA, PCBP1, OCIAD2, ILK, ZW10, YME1L1, VIM, SAMHD1, ERH, HSP90AA1, SRSF1, FASN, IPO4, TUBGCP2, DDX5, CCT6A, IMMT, DHX15, CKAP5, ELAVL1, ACOT9, ARF5, HSPB1, TNPO1, DSP, RAN, SLC25A11, TRIO, VDAC3, MYO6, MCM7, NUP133, NUP153, AFG3L2, UNC45A, TELO2, HNRNPF, DDX6, KHSRP, SLFN11, RPS17, CCT7, RPS11, PTGFRN, NEFM, CNOT1, IDH3A, TIMM50, HSPD1, HNRNPM, NCAPG, NSDHL, KPNA5, SSBP1, EARS2, IPO7, TRAP1, VDAC2, FLNA, ALDH18A1, LMF2, PTPMT1, RPL38, ATP5F1C, DNAJA1, XPO5, DNAJC19, LDHA, SMC2, NDUFA9, TUBB6, CAPZA1, TUBB4B, PFKL, MYH9, GPD2, EIF3F, HK1, DDX41, KRT18, PRDX1, YWHAQ, FAR1, NUP160, SFPQ, EWSR1, FLOT1, HSD17B10, RPS13, VPS13C, TUBB, PUF60, RUVBL2, EIF4A3, COXFA4, SLC25A22, SRSF3, ADPRHL1, RPS15A, RPL3, TCP1, YWHAZ, RPL27, ATXN2L, DHX9, ACTR1A, MMS19, CCT8, MGST3, RPL13, RHOT1, UFL1, NONO, ACADSB, AP2B1, NUBP2, RPL30, VPS13A, RPS9, RPS24, VDAC1, MDN1, ANXA7, CCT2, GAPDH, TRIM21, RPS18, SCYL1, CCT4, RPL12, KPNB1, DNAAF5, SF3B3, ATP5F1A, COQ8B, BTAF1, PSMC2, COQ8A, EEF1G, MLH1, COPB1, MYL6B, MYO1D, IPO9, TRIP13, TRIP11, GCN1, PGAM5, CCT5, TIMM17B, RPS3, ABCE1, ATAD3A, ATP6V1A, FXR1, PKM, CAV1, TMPO, DDX20, RCN2, ATP6V1H, NTPCR, TUFM, PDS5A, RPL24, KPNA1, DSC1, PDCD4, DDX17, CDK1, CAPZA2, RPL8, CAND1, CTNND1, ESYT1, DNAJA3, UTS2, HNRNPU, HACD3, RPS20, MYL6, CTPS1, CFL1, G3BP1, RAVER1, L2HGDH, IPO8, SERPINH1, RPL10A, VCP, HNRNPK, NR2F6, FASTKD4, ACTB, ATAD3B, RPL27A, RACK1, AP2A1, NUP93, IGF2BP1, ACSL3, FLOT2, GEMIN4, RPL22, RPS5, RPS28, GOLT1B, DDX1, NCAPD2, HEATR1, PRDX3, SAR1A, ATP5F1B, PTBP1, RCN1, TFRC, HSD17B4, CLTC, STOML2, TPM3, SPTLC1, ARHGEF40, DNM2, ECPAS, PCMT1, DCAKD, XRCC5, ILF2, COPG1, ACTG1, UMPS, PDK3, UBAP1L, BRAT1, U2AF1, ALDH3A2, IGF2BP2, IGF2BP3, RPS25, NDUFS1, TPM4, RANBP2, SLC25A13, CLPTM1L, SLC25A1, HSP90AB1, CSE1L, SLC25A3, NUP155, G3BP2, API5, NPM1, SLC25A4, RPS8, RTN4, AGK, RFC4

Column: joces-137-261081-TableS1.xlsx-All_protiens-Gene_names
Genes (383): TRIP13, DNAJA3, ACSL1, PHGDH, ALDH18A1, ALDH3A2, FLNC, KPNA4, HSD17B10, AP2B1, ATG2A, SLC25A22, VIM, MYH9, RPL12, CCT3, DNAJB11, ENO1, AGPAT2, RPL24, HNRNPK, UMPS, TPM4, PHB1, NEFM, RPS14, RPS3A, MYO6, COPG2, FEN1, HSPA8, TMOD3, PKM, COPG1, MYL6, DDX17, NPM1, EEF1G, RPA1, FLNA, DNM2, ZBTB25, XPO1, FARSA, MGST3, PRDX3, CCT6A, FXR1, RPL23, RPL7, TMEM33, HSPD1, DDX6, ILF3, SAMHD1, ABCE1, RPSA, PRDX4, TIMM17A, COXFA4, RPS23, NUP160, ARHGEF40, KHSRP, UBAP1L, PRDX1, PPP2R1A, FASN, RPS18, SLC25A5, SLC27A4, EARS2, AFG3L2, CAPZA2, SRP14, RPS28, CNOT1, NUCLEOLIN, XRCC5, CKAP4, GEMIN4, SLC25A3, SF3B3, ATG9A, G3BP2, SNRPD3, LRPPRC, JUP, PDCD4, ADPRHL1, RPL30, PTPMT1, DDB1, RTN4, ATAD3A, LRRC59, OAT, HSP90AB1, DDX56, PLEC, EWSR1, ESYT1, IMMT, RACK1, ATP6V1B2, TUBA1C, RPS8, L2HGDH, PSMD2, KPNA3, RPL13, DNAJC19, SRSF1, YWHAQ, PTGFRN, HNRNPA2B1, RCN2, MYBBP1A, HSPB1, UNC45A, DHX15, GPD2, ACTR1A, TRIP11, TTI1, ATP6V1E1, IDH3A, NCAPH, PUF60, GAPDH, ATXN2L, OTOA, NUP50, VDAC2, CAPZB, API5, HK1, FLOT1, BRAT1, RPS11, CLPTM1L, SLC25A6, RBM14, SLC25A11, ATXN10, DIS3, TRIO, ANXA7, CAPZA1, ABHD16A, ACOT9, RPS5, SLC25A13, CCT8, CCT7, RPS4X, TUBB4A, RPL4, HNRNPM, EPPK1, VPS13A, PHB2, MTHFD1, NDUFA9, PTBP1, RAVER1, HSP90AA1, SUCLA2, NUP153, SSBP1, RFC5, CFL1, COQ8B, EIF4A3, IPO8, SF3B1, ATP6V1H, SERPINH1, MYO1B, RCN1, NDUFS1, CCT4, TCP1, SAR1A, ILF2, TPM3, RPL11, HACD3, FASTKD4, MCM7, MB21D2, UTS2, RPS19, NDUFS2, CAND1, RTRAF, NSDHL, ERH, GCN1, SLC25A17, PYCR2, DSC1, CD81, TUBB8, NUP155, RPS7, IPO4, TUBGCP2, RPL23A, PTPN13, ECPAS, BTAF1, ATP5F1A, MMS19, HNRNPU, ACTG1, USO1, EMD, KPNB1, ZW10, LAMTOR1, YWHAZ, DDX41, NUBP2, SLFN11, NONO, XRCC6, RPL27, IGF2BP1, CTNND1, NDUFA10, RANGAP1, RUVBL2, PDHB, PSMC2, DDX20, SMC2, VPS13C, ATP5F1B, RPL8, ALDH1B1, STOML2, PARP1, PSMC6, IDH3B, PDS5A, GOLT1B, RPL18A, ATP6V1A, RPL31, NR2F6, PCMT1, SPTLC1, RPS24, KPNA5, DNAAF5, TELO2, ACTBL2, IPO9, EEF2, DHCR7, HSD17B4, SFPQ, PNPLA6, TUBB6, DHX9, TUBB, TNPO1, OCIAD2, ACSL3, RPL3, SLC25A1, TIMM50, TMPO, DCAKD, RFC4, CCT2, RPL17, NTPCR, RAN, FAR1, COPA, PCBP1, TRIM21, TRAP1, ATAD3B, EIF3F, MYO1D, ABCD3, RPS17, IGF2BP3, PCNA, RPS13, RPS20, GALK1, RPS25, RPS29, ARF5, HNRNPF, VDAC3, ARF4, DDX1, RPL27A, CCT5, SCYL1, TARBP1, FLOT2, SRPRA, RPL10A, NUP133, HSD17B12, RPS9, SLC25A4, TIMM17B, CAND2, PABPC4, ILK, CKAP5, ARCN1, RPS3, MDN1, PDK3, UFL1, RHOT1, HSPA9, PRKDC, RPS15A, DSP, KRT18, NUP93, CTPS1, HEATR1, IGF2BP2, MLH1, ATP5F1C, COPB1, COQ8A, TUBB4B, PFKL, PKP3, MCM5, DDX5, TUFM, ACADSB, IPO7, SRSF3, PARVA, CDK1, PGAM5, RPS16, HSPA5, U2AF1, SCRIB, KPNA1, LMF2, CLTC, RANBP2, LSM14A, CSE1L, DNAJA1, PSMB2, LDHA, G3BP1, CAV1, KPNA2, NCAPG, MYH10, MYL6B, YME1L1, AGK, HSP90B1, ACTB, MYH14, TFRC, NCAPD2, VDAC1, RPL38, VCP, XPO5, RPL22, AP2A1, ATP2A2, ELAVL1
